Paper: PMC11322655
Source: Rummagene, which extracts columns of genes from supplementary tables. Genes are given as human symbols even where the study used another organism, and not in the table's order.

Column: 41467_2024_51192_MOESM4_ESM.xlsx-Fig_S1-Supplementary_Fig_1a
Genes (1106): USP4, UCHL1, ZKSCAN8, MAP7, RBM5, DDX10, ZNF22, ELAVL2, RPL29, LONP1, FAU, LPIN1, PARN, IFIT5, THOC2, H1-5, TTF2, RPL31, H2BC18, HNRNPA1, PTP4A1, SHPRH, PABPC4, ZC3H7B, MRPL45, POLR1E, KPRP, NEK7, DENR, PLIN3, PCNX3, SRSF5, QKI, LPIN3, HAUS1, AP3S1, HNRNPA3, ID3, CAMTA1, HNRNPU, LEO1, KAT2A, CASP6, SPECC1, APOBEC3C, MRPL11, UBR4, PIK3C2B, STK38, SLC1A5, NAMPT, LSM3, TTC12, BAG2, H3C1, KLC4, PLS3, PDGFB, YWHAH, HMOX1, POLE, DNAJC17, SUGP1, ILF2, TUT7, HNRNPDL, PRPF3, ADAR, XRCC5, PGRMC1, GRSF1, CCNB1, CYC1, SF1, ACSL6, TRIM3, DIMT1, RBM4B, ILDR1, AQR, PRPF6, RPS9, KPNA2, CDC37, LAMA5, PRKCA, ATOH8, TTC1, PDCD7, SUPT16H, EML4, NUCKS1, DYRK1A, SURF6, R3HDM2, FBL, FMR1, ACE2, PLCH1, HSPA4, CAD, RPL13A, PDE4DIP, WBP4, RTCB, SMG9, SYNJ1, TSEN54, MCRS1, RC3H1, NFXL1, LETM1, CCDC9, HNRNPA0, DICER1, SEC63, DDX17, H1-4, NOVA2, CAVIN1, DKC1, PPP1CA, GTF3C4, DDX19A, SHMT2, GIPC1, HMGB2, ARPC3, HSD17B10, CRMP1, RPL27A, NOP2, BCAS2, ZNF746, TRIM71, KLF4, EXOSC7, PSME3, IPO4, AAR2, ATXN7, EIF4E2, CAND2, CSNK2B, RAB8A, RPL7L1, MORF4L2, NGFR, SGF29, RPS4X, BICC1, TSEN2, POLR1G, DDX28, RPS13, STAU2, TPP1, KRT78, TTC31, RPL37A, MRPS15, GATA2, ESR1, CLK4, COMMD3, ZC3H15, ACOT9, NPC1, MAP7D1, JUN, HAUS3, USP10, MZT2B, CIRBP, SEC31A, CIP2A, RPL26L1, MAP4K4, TUT4, MELK, AGO4, ANKRD17, USO1, PPARD, DHX33, UTP23, TSLIG3B, EMC1, TRAF4, PES1, RPL18A, CEP85, TCHH, RPS8, USP24, SF3B4, TNF, DRG2, C1QBP, DDX27, POU5F1, LARP4, RPL7, PTBP1, RPS15A, SLC38A2, RPS3A, RPS17, ST13, UTP3, HNRNPR, ABCF2, RPN2, CABLES1, MOV10, SNX2, CNGB1, CSDE1, WBP11, SET, RPL24, SMG1, ZBTB11, KEAP1, MICALL1, IMP3, OBSL1, MRPL9, RPS24, MRPL17, MAP3K7, TTLL4, HDLBP, CEP170, MBNL3, USP7, ARVCF, MPHOSPH9, PPP2R3B, VAT1, CELF6, ACTB, DDOST, NKRF, TARBP2, SF3A1, CDK1, MPHOSPH10, KRT77, SEPTIN8, CDK12, SRP19, NCAPH2, CHMP2B, WDR81, RPL36AL, SMG7, YWHAQ, RICTOR, RPL3, FAM50A, HNRNPLL, DRG1, FNDC3A, MAPK1IP1L, PPP2R2D, PCBP2, RALY, IMMT, IGF2BP2, LTV1, KLC1, BTF3, PUS1, GTPBP4, STAT1, TRIM21, PFKL, PFKP, CHD1, EXOSC10, PAF1, ILF3, HACL2, ALDH1A2, SEPTIN11, HABP4, H1-10, NFX1, AHNAK2, MAPK3, IGHMBP2, RPS12, RRS1, HAUS2, PRP4K, MRPS26, THAP4, RPS26, SMAD1, NUMA1, FOS, MRPS14, AAAS, LILRB4, ZWINT, ZC3H7A, VEZF1, NOC2L, ZCCHC8, ATXN2, RPL34, CELF4, RBMS1, MRPS17, PPP1R9B, PREPL, PQBP1, CTTN, NRIP1, DHX29, ANP32B, GATA3, DDX54, SPC25, LSM12, RPF2, YJU2, CDK13, SF3B5, MRPS6, MOGS, CLK1, SLC25A11, H3C12, RRP15, IQGAP2, FXR2, ARB2A, RBM6, SRSF3, RBM47, GPATCH1, ECD, SNRNP35, RAB35, AGTPBP1, SRP72, DYRK4, RBMXL3, EIF2S3, SASH1, WDR3, TNRC6A, SMAD3, MARCKS, GOLGA8F, VIM, RNPS1, ABCF1, NOC4L, IPO8, DGKZ, SHTN1, GEN1, EIF2B4, ZNF574, HSPA1A, PSMA8, IFT74, MDK, METTL16, MRTFA, NOL3, SFXN3, ZNF768, ATXN7L3, MORF4L1, SPATS2, CAVIN2, FAM193B, RPL6, MAPRE1, FGF2, CAMSAP1, U2AF1L4, RCN2, RAB10, TAF5L, ZCRB1, BOP1, SECISBP2L, EIF4A1, SRSF12, MRPS2, YY1AP1, TNIP1, DDX18, RPL10, ZMAT2, CAPN1, CBL, MYC, AKAP8L, LARP1B, BMPR1A, ZIC5, UTP14A, DHX30, DIAPH3, ADO, KAT7, NTAQ1, NDUFS3, MSI2, CALD1, WASL, GPKOW, PRPF19, RPL35A, CEP95, MRPL27, SERBP1, HSPA4L, EIF4A3, PPP2R1B, VCP, RBM24, MTHFD2, MRM3, RRP1B, CPEB4, DHX9, THOC3, TSFM, PLS1, RRP8, HMGA1, NIP7, CSNK2A2, CCNA2, PSMD8, RBM38, RAD23B, RANBP2, NCOR2, ZNF316, SLC25A1, RPL13, RPL18, PATL1, DHX57, EPHX4, LSM10, HACD3, ZNF100, DCTN3, EEF1A1, TGFB2, DIP2A, RPS7, RPL9, PDIA4, PDPK1, HSPA6, CASC3, RAB7A, MAVS, GSK3B, PPP2R1A, AP4E1, RBM14, DDX21, MRPL32, PRDM10, EDC4, CRYZ, RPL15, POLRMT, GCC1, LSG1, DDX24, UBAP2, EEF1B2, CELF2, RBM39, RC3H2, MRPS22, AEN, RPLP1, PAIP1, MBNL1, CTR9, TOP2B, IVNS1ABP, IFT27, ANXA1, HAUS4, TMA16, PITX2, NEMF, PPAN, SERPINB12, SRRM2, LRRC59, CFAP97, SETX, VCL, KIF5B, HDGF, SND1, YBX3, RBFOX3, SUPT6H, SRFBP1, SRSF6, CCDC50, CDK4, UBE2I, G3BP2, IQGAP1, NOP56, TXLNA, MASP2, AHCY, TRIM25, MRPL44, SBSN, SPATS2L, HNRNPC, RAVER1, CCDC124, LRRFIP1, RPL23A, AR, RBM23, PRSS57, RPS11, LSM2, RPL39, PHF6, CCDC86, TMED10, LPIN2, DHPS, L3HYPDH, PKLR, GPBP1, EWSR1, KNOP1, RNPC3, DDX6, SLC20A1, GTF3C1, RPLP2, CCNL1, MCPH1, XPO5, MGST3, DYNC2I1, CCDC91, NHP2, NSA2, JMJD6, NONO, UPF1, ALDOA, BYSL, FNDC3B, NCK1, SECISBP2, NRDE2, EPB41L2, MAP4, KHDRBS3, RAB6A, SRSF8, LYAR, RPL17, RPS5, TRO, NOM1, FMNL3, MYB, PURA, PRMT7, SEC23IP, ZNF503, PAXBP1, IFIT2, EIF5B, U2AF2, AGO2, NOP58, LGALS1, HAUS7, SNIP1, RPL19, PCBP4, RNF10, RRP9, TADA3, JUP, YTHDC1, DNAJC21, NFATC4, SREBF1, PCNP, PTCD3, PNPT1, IMPDH2, CTNNBL1, TGS1, TRIM56, GCFC2, RPL11, MYBBP1A, RPL14, KDM1A, YME1L1, NACA, RBM15B, RPL4, GNL2, PRPF38A, NDUFS1, CNDP2, DDX60L, KRI1, HSPH1, TOP3B, POLR2A, ESRP2, DHX8, SNRNP25, PTX3, TXLNG, PCBP1, UTP18, MEX3D, HERC5, USP22, NUP50, GNAS, PPIA, APOBEC3G, VAC14, CDK2, HMGN1, HNRNPH3, MTMR1, SCFD1, KAT2B, PUF60, ANGPT4, TOGARAM1, ANKRD40, EIF4ENIF1, DIS3L2, PPP1R7, RPL41, RPN1, XRN1, BMS1, RSL1D1, PRX, AHNAK, HNRNPAB, DHX36, NPLOC4, BMP2, RARA, IBTK, IFIH1, SSBP1, MCM10, AP2M1, MRPL46, KLF5, DSC1, PRL, AATF, CEBPZ, SEPTIN6, LSM14A, PKN2, LAMA2, HNRNPUL1, BAIAP2L1, PWP1, YTHDC2, RPL5, MAPT, NKX2-2, BRIX1, THAP9, RPL8, BCDIN3D, RPLP0, DDX5, STAU1, FUBP3, NBPF1, NBPF10, HSPA8, ZBTB7A, RDH13, PIK3R1, RPL21, UBL5, TFB1M, RAB1B, ABLIM1, NTPCR, UBTF, FAM120C, TENT4B, NOP10, TSEN34, HSP90AA1, KLC2, ZC3H8, LSM14B, DDX47, CCDC47, NOP14, LLPH, SRCAP, FXR1, ZRSR2, CSNK2A1, NSMCE3, CENPH, UBA1, YWHAG, RBM4, FBXO7, RPL23, USP47, MRTO4, NCBP2, LARP1, PPP2CA, EIF1AY, ELOA, ARID3A, APLN, POM121, NCK2, RPS14, AP3B1, ALDOB, G3BP1, TRA2A, RPL37, NUCLEOLIN, PYM1, NELFA, PPP4R2, IQCE, RPS2, PRMT5, NIPSNAP1, RBM11, DSP, CWC25, AGO3, RBMXL1, MRPS27, SEPTIN10, ZC3H10, PFDN2, MCM2, H3-7, RBM41, NEDD1, ERCC6L, ZFR, NUFIP2, LIG3, IGF2BP1, GRPEL2, KRT17, RPL26, ZCCHC3, FAF2, GNL3, TUBA1B, SH2D3A, PRKAB1, TP53, HSP90AB1, KCNQ3, FARP2, RILPL2, ARPC2, KIR3DS1, DVL1, SDCBP, YY1, PRKRA, WDR5, STIP1, NOC3L, SART3, SNU13, HSPA1L, SRPK2, RPL7A, FEM1A, NEK4, SQSTM1, HELZ2, SPAG17, LAMC2, EIF2S2, MRPS31, ZNF703, THOC5, ANAPC16, SRSF2, FARP1, ZNF346, SFPQ, RBSN, FBN3, GOLGA3, NELFCD, POP1, HSPBP1, MAT2A, SDAD1, ZC3H12A, RPL30, PRMT1, SPTB, AIP, S100A8, SCAPER, ASNS, ZNF668, RPS19BP1, DEPDC1, SDHA, TFCP2, PTBP3, SMAD6, RPS15, ELAVL1, CDC16, USP49, BAG4, RHPN2, H2AZ1, SRSF10, STRAP, FTSJ3, PPARG, EEF2K, RBM7, NFIB, FAM193A, DYNC1LI1, RUNDC1, POLR2K, SRP68, SNRPA, DDX50, CMSS1, SF3B1, URI1, IGF2BP3, WWC2, TIPE3, CENPV, GEMIN6, FAM120A, UBE2S, SYNCRIP, YTHDF1, RPS10, NIFK, KHSRP, HCFC1, HNRNPL, ZFP36L2, PIAS1, KRR1, SDHB, RPL10A, HAUS5, TNRC6C, PABPC3, IFIT1, HP1BP3, FOSL1, R3HDM1, TFIP11, HNRNPD, CASP3, HRAS, CAPRIN1, HSP90B1, ESF1, CCNT1, YBX1, SPRR2G, POLR2I, HSPA5, H1-2, ZIC2, TPD52, GKAP1, OTUD4, P4HB, REST, PINX1, ZFAND5, PTBP2, EIF3F, NFAT5, EIF2AK2, AGO1, TRIM26, PRPF8, FOXO3, TRA2B, RAB11FIP1, NECAP2, IRS4, TUBB4B, METTL17, GAR1, ITGB1BP2, NUP214, CCNL2, TSPYL5, HSPA2, VASP, H1-3, ESRP1, SEC61A1, KYNU, SKIC8, PPARA, ASCC3, TPR, MYO1B, NAT10, EIF4B, IWS1, KIF5C, SNRPA1, DHX38, UBAP2L, CKAP2, GSK3A, HELZ, PRDX4, WTAP, PRRC2A, GIPC2, SPAG9, RCL1, RIGI, OXR1, ZNF48, ZC3H13, USP36, SEPTIN9, NAV1, SRM, H3C13, SUGT1, POP7, NF1, HNRNPA2B1, MCF2L2, ZNF638, IL10, DNAH12, CLNS1A, ZC3HAV1, NOP16, H3C14, NPM1, EPN2, PACSIN2, WDR12, GORASP1, HSPA9, TDRD3, SRRM1, SLC7A5, PLRG1, MACF1, SRPK1, SMN2, ATM, TNRC6B, FBXO5, DDIT4, PAN2, EIF3G, RAVER2, HNRNPUL2, DERA, SLC2A1, AFF2, H3-3B, TRIM37, COX6C, FKBP3, TMPRSS4, RPS6, ABT1, TSLIG3A, GLO1, CELF3, FASTKD2, NDUFS7, EFTUD2, FUS, DHX37, SFXN1, SSB, PRPF4, RPL36, CELF1, MRPL54, PTOV1, RASSF7, CSTF2, PLK1, TTC4, SF3B3, DUSP11, PABPC1, EVI5, NVL, HAUS8, PAK1IP1, EIF5A, RSBN1L, STAT2, EHHADH, RBM28, SKAP2, STAT3, YTHDF3, STXBP2, CCDC138, APC, DDX3X, PPP1CB, STOML2, ABR, DROSHA, MTDH, PABPN1, RAB2A, SESN2, PLAGL2, FOXK2, MRPL22, RPL22, RBMX, SFSWAP, EBNA1BP2, MEX3A, STT3B, PDCD11, USP16, CREBBP, IFIT3, NUP188, NUP42, MBNL2, SRP9, SH2D3C, PPAT, PNN, CRK, ADARB1, SSR4, GATA6, SEPTIN7, SMN1, EGR1, CDC73, CCND1, CCDC137, ENY2, USP9X, RPL35, TRIM62, XPO1, RPL27, LIN28A, LARP7, STARD7, RBMX2, ATXN2L, RBM12B, NOVA1, TRRAP
